Paper: PMC12488637
Gene lists read by software from the paper's tables and supplementary files (Rummagene). Names were converted to human gene symbols, whatever the organism studied; row order is not kept.

Column: Table1.xlsx-PBMC-gene
Genes (33): KLRC1, BATF3, CD200, TNFRSF13B, CPNE5, TSPAN13, CD79A, BANK1, BLK, CD24, ICAM4, MS4A1, POU2AF1, CD19, FCRL1, SLC4A10, SIGLEC1, FCRLA, TCL1A, PAX5, CD22, C1QA, PKIG, HLA-DOB, CDKN1C, VPREB3, LYPD2, COBLL1, CTSL, ADAM28, FCRL2, FCER2, HES4

Column: Table1.xlsx-CBMC-gene
Genes (34): SCAMP5, RHCE, SMIM24, HOXA9, C1QTNF4, HBZ, PHOSPHO1, GYPA, RHAG, CD34, NPR3, LILRA4, SMPD3, IFIT1B, HTR1F, SELENBP1, CLEC4C, ERG, SCT, CRHBP, ALAS2, TRIM10, TSPO2, HBE1, PLVAP, LAMP5, INSM2, SLC4A1, SOX10, ENHO, GYPB, PROM1, CRYGD, AVP
